Paper: PMC6345028 (part 6 of 12)
Source: Rummagene, which extracts columns of genes from supplementary tables. Genes are given as human symbols even where the study used another organism, and not in the table's order.

Column: 13073_2019_615_MOESM6_ESM.xlsx-Cluster_11-Gene
Genes (997): FCER1G, CALM3, RELN, ENDOD1, ST3GAL6, COX14, NUDCD2, CD82, LAMA2, CTNNB1, STAT4, IGSF11, KNOP1, LSM4, DNAJC4, TRAPPC6A, IMPDH2, RASSF4, MACROH2A2, LY6H, ARL16, RPL18A, ATG7, HMGXB4, L1CAM, ECHDC1, ST6GALNAC2, CNN3, SUCLG2, KPNA3, LRRK1, FGFRL1, RPL5, ASPA, COL15A1, THBS4, HDLBP, EIF2S3, PLP1, PUF60, RAB8A, SSBP4, PRDX1, ADAMTS16, LBHD1, ADGRB3, CHCHD3, NOVA1, PRNP, LCMT1, NDUFV2, MRPL2, LBH, MYDGF, LAMB1, PDLIM7, LTA4H, SQSTM1, DMAC1, HPF1, SFRP2, GET3, SFSWAP, SNX17, EXOC7, NAAA, USP47, ID1, WBP11, TRIL, AP2S1, GFRA1, EIF2A, YWHAE, PFDN6, TMEM176A, IFI27L1, ZXDB, RPL3, GPX4, MACF1, FAM162A, HSPA12A, MLF2, CIAO2A, SRP9, RPS23, SIRAL2, IFT25, OAZ1, HIGD2A, MPC1, CDH19, PGP, MYL9, SCN1B, ARHGAP18, CSGALNACT1, SOD1, LSM3, TIAL1, SNRNP25, UROS, NID1, SEMA4G, LIX1, PTPRA, HSD17B12, GAS7, SYNE4, DUSP10, VAT1, AMZ2, EPB41L4A, SAR1A, PMP2, RAMP2, BUD23, SLC25A39, SERF2, SOX8, DMAC2, FAM133B, TCF12, PKIB, PEA15, AK3, COL1A1, IPO5, SMARCD1, ACSL3, RFX8, CMTM5, PLPP7, RHOJ, LSM6, ILF3, ENDOV, TRAF4, ANGPTL4, RGS7, EVI5, UGP2, GPX1, EMD, STX10, DYNLT2B, LUC7L2, LAMA4, IFT20, ZIC2, SPON2, NDUFB5, TMEM47, DENND10, JDP2, NDUFB11, DHX9, VGLL3, MAP2, PHF3, ZNF32, ZFTRAF1, RFX4, GGPS1, ATP1B1, NAA20, MDH2, HMGB1, OARD1, RAC3, PSMD14, TMEM176B, RCN1, AHCY, SPIN1, RPS3A, BOLA3, GNG5B, RASA2, ZNF292, NDUFB4, UBE2N, BOC, CHCHD5, PMP22, CARD6, S100B, PHACTR3, POLR2J, RBIS, GOLGA2, RPS15A, GRIK2, TNRC6A, LAMP1, CD52, PNPLA8, PTPMT1, NLRP1, SLITRK2, PSMA2, PDE10A, KATNBL1, MOSPD3, RPL7A, ASH1L, RPL39L, PPIC, UBE2D1, PMVK, RTL8A, RPL23, NELFCD, CFL2, CCDC85B, LSM14A, CACUL1, FKBP8, CIAO1, XTBD1, ACADVL, RHOA, TPT1, GUK1, PDHB, SF3B5, WNT5B, WAPL, SCN7A, ANXA2, RERE, TMEM258, GCNT2, RBM26, TMEM97, FTL, HEPN1, WTAP, PIK3R1, PAK2, PNKP, IFT22, POLE4, TIMM9, GDF10, ADAR, ATOX1, MT-CYB, GTF3A, ARF5, WDR73, STMN1, POLDIP2, POLR2H, ESRRG, UQCRC1, RNF5, IGF2BP3, GRINA, RAB20, EIF4EBP2, CRB2, PDPN, ZNF428, MRPL43, PDGFRA, MRPS6, THOC2, NDUFA2, LOXL4, EGLN3, RBM47, SPAG9, RPL10, MCUB, PRP4K, COTL1, RPLP0, THYN1, FXYD6, ATP6V1G1, KLHL32, USP53, GDI1, PAFAH1B1, SIVA1, PCLAF, NID2, COX7C, MT-ND5, TM9SF3, GNG2, PLEKHA5, PLLP, PCBP2, RPL12, GLUL, MRPL45, NINJ1, SIKE1, ITGA2, PARP9, NDUFS8, BLOC1S6, MAZ, NXT1, DSTN, EID1, GFRA3, IDI1, PCDH9, HEBP2, HOXA9, GEM, TERF2IP, PLTP, CCNI, LDHB, SCNM1, CIRBP, BRD4, RAMAC, CLDN4, CD63, IL19, TTC19, PPT1, RAB5IF, RPL32, SRSF3, ALOX15, RPS15, CUTA, COA1, CCDC88A, ACTG1, RPL8, EIF3I, USP8, LTAP1, NCOA4, PLEKHO2, NKAIN3, CZIB, RPS6KB2, TBC1D10A, ZNF593, LSM10, CSRNP3, TCEAL3, ABHD6, CNN1, KIAA1143, TMED9, P3H4, XKR4, TET1, CRIPT, PAG1, SFPQ, POLD2, FLRT3, CKB, ZFP36L1, DCTPP1, TCEA2, FDFT1, ZFR, TARDBP, WDR83OS, RAB34, FAM184B, TMED10, AHNAK, CCDC25, RPL27, MATN2, EIF4E, NCBP3, PCSK1N, NDUFA7, SGK1, KLHDC2, HOXC9, NME1, SET, HLA-DRB5, TEAD2, VCAN, HM13, MT-CO3, RPLP2, HYAL2, RPL6, ARF1, ACBD4, TBCB, GAB1, CCDC66, PHYHIPL, UQCRQ, DNAJC10, ADGRG6, FNBP1L, PER3, HDAC2, DNAJC1, ATP8A1, ABHD2, RPS2, MLLT11, CAMTA1, FGFR1, SARDH, TM2D1, RPS7, PNN, EPM2AIP1, TNFAIP6, TMEM126B, CKAP4, NAP1L5, TATDN1, OSGEPL1, UQCRFS1, NTPCR, VPS29, SELENOK, APLP1, GTF2H5, GLIPR1L2, ATP5MJ, TMEM183A, SRSF4, SRP14, COX6B1, NGFR, TMSB15A, MRPL41, PPP1CB, RTN4, BASP1, AMOTL2, DCAF7, REX1BD, PPHLN1, SLC35F1, DMD, DPH3, SEMA3G, DEPTOR, EIF2AK1, AAMDC, LAMTOR1, CAPRIN1, TUBB2A, CCZ1B, VTI1B, PDE4A, NSMCE1, RNF11, TDG, LARP1, RAP1GAP, ARHGAP20, BAG1, ANXA1, SPINT2, GRIK3, HDGF, TAF1D, MAP1LC3B, APCDD1, PPP1R1C, MRPL22, BLOC1S4, SCN9A, SSBP3, XXYLT1, COX17, MESD, PDAP1, RBBP4, MAP1LC3A, UPF3A, TCF25, TMEM126A, MRPL9, HAUS1, GNAS, KIF13B, FAM177A1, NAA38, UBE2L3, NOTCH3, PABPN1, TFEB, NOL7, OLFML2A, ZMYM2, ZBTB4, DAZAP2, MTCH2, NSRP1, BIRC6, WDR13, DACH1, MTX2, NDUFB1, AHR, MT3, ATL3, VLDLR, CITED2, MAD2L2, ALDH1A1, BAZ1B, ZNF22, BIN1, CSRP2, CHMP4B, LARP7, EIF2AK4, TOMM22, CCDC90B, NDRG2, DDX1, MTF2, SMARCA4, ACSF3, CTNNBIP1, MANF, CEBPZOS, TUSC2, SORBS3, EDNRB, RPL24, PLEKHA4, TSN, EEF1E1, IDH2, PGD, HSBP1, BTF3L4, SEPTIN9, ERBB3, FAAP20, CRYAB, SUMO2, HELLS, PDZD11, TSPAN8, COX11, CNPY3, GABARAP, ERH, BCAN, RPS12, SRSF10, ANKRD11, NENF, VAMP5, PSMA1, ANAPC15, STK16, BTF3, COL4A1, TFG, HNRNPAB, UBA2, PJA1, RARS1, OAF, SNRPD1, SPATS2, ARHGAP15, ABCA8, GAS2L3, CFAP97, SPAG16, ATP1A2, PGLS, DDB1, RPS14, GCC1, ARHGEF18, MAGEF1, CSNK1E, VPS25, PPP4R2, ZCRB1, CTNNA1, SRSF6, ALKBH5, FTH1, CYBA, MCFD2, BEX3, TAF11, PAM, UTRN, SMARCA1, UFSP1, HP1BP3, ZNF302, CHURC1, COL14A1, RPL35A, FIGN, DYNC2I1, EMP2, EMC6, HDGFL3, UQCC2, CARHSP1, RPL26L1, ARID1A, TMEM11, MCUR1, MT-ND4L, SNCG, PDCD2, SFT2D1, ZFAND6, GNB2, ATP10B, LGI1, HDHD5, AP1S2, BCKDK, DUT, ARPC5L, DPCD, NAE1, KCTD12, ITM2B, TRIAP1, SNW1, RASGRF1, SLIT2, DNPH1, PRPF40A, NDUFA8, TEC, CHID1, SEMA7A, ENAH, NDUFAB1, RXYLT1, OLFML2B, SELENOH, MRPL27, NUDT21, PRDX3, METAP2, ABCF1, COMMD9, PERP, MLLT1, NQO2, PLPP1, GLIS3, PAICS, SARAF, MT-ND1, C2orf92, MLLT10, ZNF526, LDLRAP1, PAIP2, AP3S1, P2RY12, CTDNEP1, AAMP, SUCLG1, ADD1, ARL5A, RPS3, CYC1, TMA16, G6PC3, ANP32E, PNMA1, DCTN6, RPAIN, BBLN, GSN, PIN4, UBA52, ROCK1, MORF4L1, ERG28, NPC1, MED10, GOLM1, KLHDC1, DNAJC22, KCNJ10, MRPL34, RPS24, COL4A2, PDS5B, COA4, CLPP, PPP2CA, MRPL15, SNRNP40, MCOLN3, RHAG, METTL5, FSCN1, DYNC1H1, FABP7, TLCD3B, PGK1, PKIG, ZNF397, MRPL20, AQP1, NLGN4X, LCLAT1, NDUFV1, DAB1, JPT1, CREM, SQLE, MPC2, GLRX5, CLIC1, TIMP3, VEZF1, ZNF536, RUNX1, ZNF143, ERCC1, YIF1A, OTUB1, SNX7, CBX3, FAT3, CRYZL1, ITGB3BP, GPM6B, POLR2I, LYRM4, THAP7, WWTR1, ST6GALNAC5, GRSF1, RPL15, BMP8B, NCAM2, DYNLRB1, DST, RAB4A, AP2B1, NSD1, NDUFS5, S100A6, LGALS1, DDAH2, LAMC1, HLA-DPA1, ZDHHC11, PHB1, CDC42, RABAC1, PPP1R1B, TP53BP1, MRPL37, RBM4, MRPL52, MRPL11, NDUFS7, SURF1, STRAP, CAV2, MBP, SLITRK6, NR4A2, ALPK3, NCBP2AS2, CCDC14, SETD5, DYNC2I2, PRKRA, FEZ1, TMOD2, AK1, TMEM9, ADIPOR1, PSMA5, RGN, SDF2, TMEM134, AFAP1L2, SRP19, PPP4C, IK, ZBED8, RSL1D1, DAG1, BCL7C, TBCA, TMBIM6, LTBP4, CAPNS1, TECR, PIH1D1, RPL27A, BTN3A3, COL5A3, ERI3, ZC3HAV1, HOXA10, PDZD2, SPTBN1, MRPL54, SLC25A3, PLEKHO1, ECI2, MRPL28, HOOK3, DMXL1, EIF4E2, TAP1, LDB3, RPL35, HNRNPA1L2, AZIN1, SCAND1, THSD4, HOXA7, FOXN2, UFC1, CCNC, EGFLAM, NKIRAS2, FBLN1, TFPI2, RBKS, OSBPL8, H2BC11, USP11, LAMP5, PSMD9, PRR13, ESF1, CCDC183, TMEM59, TMC2, TP53I3, ATF6B, PHF20L1, MYO6, CFDP1, XRN2, RAP1B, KLHDC3, PHF23, CDK16, DAP3, SVIP, ZNF511, STARD13, SUMO3, SENP6, PLAGL1, LPL, CXXC5, NOSIP, EDEM1, C9orf43, KIFBP, PPP1CC, ZNF662, RPL28, HSF1, CHMP1A, MRPL57, S100A10, MIF, ARPC4, FSTL5, TTC3, KCNJ13, FAM174B, ZNF462, CPNE3, MX1, SRCAP, PPIL3, MT-ND2, SNRPD3, MOB4, RBM23, PAFAH1B3, AKIRIN1, ITGA6, PLAT, GABPB1, ZNF608, RAB6A, MSRB2, PAX3, HNRNPC, ARHGEF16, SMS, VIM, MRPS14, UBE2J2, COMMD1, MRPS34, GSTK1, NREP, ARPC1B, CMSS1, ISYNA1, FRMD4B, POLR1H, PHF6, MDK, SOX2, EFNB3, BSDC1, ST13, NFIA, RNMT, SNAPIN, UQCC3, ACAA2, KAT5, MCTS1, MPZ, AGK, LTBR, RBM5, STARD3NL, SPRY1, GNB1, RAD21, PPP1R11, HAX1, PLAC9, EMC4, SBDS, CEP57, PXMP2, HEY2, ZNF106, SAP18, CHL1, C6orf62, PRXL2A, ZKSCAN1, PRCC, LPAR1, PLD3, ZNRF2, B4GALNT1, TFDP2, WIPI2, CYRIB, EFNB2, LIMD2, HEBP1, TMEM132B, DEPP1, PKM, SRRM2, MRPL3, LSM2, CD9, PRR22, PRKDC, MT-ND4, MYL6B, MSX1, CSDE1, SH2D3C, MAP1A, EFHC1, HNRNPUL1, CTXN1, EI24, DGCR6L, RAN, GDF11, MRPS11, ADAMTS5, BUD31, IRF2BPL, ZNF880, RHBDF1, ARMC10, ZCCHC17

Column: 13073_2019_615_MOESM6_ESM.xlsx-Cluster_13-Gene
Genes (2158): CRIP2, TRIB3, FBXW11, FKBP2, COTL1, EPB42, USP16, COPRS, RPS6KB2, UQCRB, RP9, PEX10, SNRNP25, CHRAC1, ARLN, RPS13, RDX, NUMB, ASGR1, DGCR6L, EIF2AK4, RNF6, CR1L, SECISBP2, NME3, MAP4K4, PDCD6, BCL7B, SMC6, LMNA, C1orf122, PRDX3, TUBB2B, FABP5, GABARAP, SNRNP40, SVBP, NDUFS4, SLC14A1, UTP11, EGLN2, PPP2R2A, MGAT1, MACIR, RNF20, LYPLA1, TMPO, AKIP1, TSPO, SNCG, PDHA1, SRR, ILK, AURKAIP1, MRPS2, CST3, DIPK2B, CASP7, COA8, NSRP1, OAZ2, PRPS2, PSMC3, SLC4A1, SMIM15, KIFC1, NIPA2, HDAC5, IFITM3, SEC61A1, POLR2I, CCDC43, GABPB1, ACAA1, NAXE, VAMP2, CRLS1, UNC5B, GCC2, RPL3, POLR2C, IFI16, DYNLRB1, RNF138, ECSCR, HAX1, HP1BP3, AIMP2, RPS24, RPS27A, ACTR10, CAV1, LMNB1, ETS1, ERI3, C12orf76, ATP6V0B, PLS3, ZFPL1, GSTZ1, BACC1, AP2M1, SLAIN2, MARVELD1, PPP2R3C, TMEM216, MRPL12, HNRNPA1L2, AKR1A1, APTX, HDDC2, NFE2L2, TBPL1, CCNDBP1, CHMP4B, IFT25, NDUFB10, ATP5MC1, FAHD1, UBLCP1, ISG15, GLRX, DAD1, MRPL33, SLC22A4, CD81, CPSF3, NDUFS6, FUNDC2, AUP1, RNASEH2A, LY6H, RPL15, GAS1, CBS, G6PC3, ZCCHC10, NIP7, CXXC5, VOPP1, SLC25A5, TMEM219, ATF6B, ELP5, CETN2, C6orf120, SNX10, TMEM50A, HNRNPU, HMGB3, EPCAM, RRP7A, SESTD1, GYPB, AP5M1, NDUFA7, RACK1, WDR33, CDIP1, MAP1LC3A, POLE4, FARSA, METTL26, ADISSP, PPP2R1A, SLC37A4, PTP4A3, YWHAZ, GIMAP4, INO80E, PFDN5, COASY, PSMA6, COPS2, ANAPC16, COX4I1, HOMER3, NDUFA10, PSMB4, ZNRD2, EMC6, PDLIM5, S100A13, ENO1, SSR4, XPO1, CNBP, ARL2, EIF5AL1, ITGAE, MIX23, PHF20L1, CBFB, RABIF, ANKRD49, TLE1, GTF2H1, SUB1, NDUFS2, SNRPF, C8orf33, A1BG, RNF141, LSM4, HIF1A, UBE2J2, ST13, BLOC1S1, ESAM, NOP10, IARS1, NDFIP1, FBXW5, EIF5A, SEC13, TIPE1, MAZ, SLTM, ZNG1A, GFUS, GEMIN6, AP4M1, EIF3L, METAP2, RAB5IF, NOC3L, ADI1, TRAK2, TMEM248, UBE2C, SURF2, JPT2, GPX4, MDM2, SORBS3, BPHL, SMARCB1, SPCS2, DDX5, MSN, GSTK1, RNASEH1, ELOC, COX8A, ACSL6, CSNK1D, ALDOA, MRPL39, UBE2D2, RPS15, UBL7, DNAJC7, C3orf38, SRP9, AHSP, PPP1R11, RPS18, SEC24D, CEBPZOS, RANBP1, ZNF394, PARP1, OSTM1, TIMM13, NR2F6, PPID, WASHC3, LYRM2, MARCHF5, DPM2, TOR1AIP2, SMIM5, RAC3, CHCHD7, TBCB, PGK1, PCNP, ADSL, VDAC3, P3H4, FAM32A, RNF11, MRPL51, KPNA3, IMPDH2, SHC1, C14orf119, ATXN7L3B, RPL31, PSMA4, UBA1, EIF2S2, FDFT1, RPL30, MEX3B, GLIPR2, PELI1, BNIP2, PUF60, COQ10B, FRG1, MRPS5, FABP7, MTHFD2, MED11, DUSP12, CEBPG, GOT2, CERCAM, IMPACT, NSA2, NDUFV3, SELENBP1, AASDHPPT, RPL13A, FEZ1, DDA1, SRP68, YWHAB, RPS19, WHR1, MYL6, PSMD4, TUBA1C, NELFA, HDLBP, MINPP1, EIF5B, CD99, HMGN3, SRSF5, SFPQ, CENPN, COX5A, SNAP29, SLC25A1, PDLIM4, HMOX2, CTNNBL1, UQCC2, THOC3, CNPY2, ELOA, UBE2D1, SCAND1, TRAF4, CDKN1A, YTHDF2, RPL36AL, PEA15, ARPC3, SPAG9, SUGP1, CHURC1, CDC20, PYCR1, PDAP1, H3-3B, EIF4H, TRMT112, TMEM205, NKIRAS2, RSAD1, PPP4C, PLEKHJ1, FOXN3, SAR1A, FIBP, SKA2, DMTN, PHB1, COPS9, TPD52L1, RNASEH2C, CHTF8, RPL4, GTF3A, SCP2, IGDCC3, ZNF516, SMU1, RALY, SETD9, MAP3K13, TTC19, GNB4, VPS45, SNRNP27, URM1, RPL28, PPP4R3B, HNRNPD, CWF19L2, MRPL41, COX7A2L, EIF4E2, RAB1B, ATP5F1C, COMMD9, SOX4, CHCHD3, NSD1, COMMD6, ZNF84, DCTD, DPP3, TCF12, DPYSL2, TCEAL7, SNRPA, PIN1, VASP, TOMM70, RPL24, COMMD2, CYREN, MLLT11, PPP2R5E, CARS1, LGALS1, PSAT1, ATG4A, IK, MRPL4, DFFA, GPCPD1, NDUFB5, PSMD12, SNCA, MMP1, SNRPA1, LYPLA2, RHOG, ROGDI, UBE2R2, SLC25A39, TPD52L2, SPATS2L, MEF2C, GPX8, B4GALT3, IDH3B, PPIF, DDAH2, R3HCC1, RAB5A, SMIM29, RTRAF, UBE2E3, ACAP2, SMARCA4, CENPA, LAMTOR2, LRRC20, ASF1B, COX7B, SLC2A1, UPF3A, IFT22, HDIP1, TAF10, MTF2, RNF130, MTX1, MITD1, PDLIM2, TMEM45A, FAM229B, TARDBP, NCBP2AS2, IL32, PRRC2A, PSMA5, LARP1, CHCHD6, RPL23, NAE1, SRSF10, SENP5, CWC15, LSM3, NUDT3, TRIAP1, RCHY1, TMEM14C, SUCLG1, RPL12, MTHFD1, LSM5, RPS20, VPS51, FAHD2A, NFYC, COQ4, VIM, PSMA3, SLC39A3, UBTD1, PPFIBP1, NTAN1, BUD31, TMSB15A, RRAGA, PRKAR1A, CASP3, RHOT1, UTP25, PPIH, MIEN1, EIF1AX, ZRANB2, NBEAL1, PPP2CB, CCDC85B, BOC, NOSIP, SDHC, PKIB, NUDT14, CDO1, TAF6, HIGD2A, GNL3, ZCRB1, TCEA2, ILF2, NQO2, TIAL1, PABIR1, CENPW, DNAJC15, ZNF32, DDX19B, NIT2, MAP3K11, LAMTOR4, NME1, CDC42EP1, RPS16, ACTG1, KIF2C, CHCHD1, AZIN1, RPSA, NCOR1, MORF4L1, UCHL1, WIPI2, NDUFB1, SMIM8, SERF2, FKBP1A, ITGB3BP, CBX1, CCNG1, MRPL22, WDR45, VPS28, TMED2, NPM3, RAMP2, BLVRA, COA5, RBBP7, SMARCA1, NSUN5, VPS26C, SDHB, VDAC2, GALNT11, MTMR14, FCGRT, MRPS16, HNRNPLL, ENAH, GSTA4, FLYWCH2, NRSN2, KLHDC8B, AIFM1, EIF4B, CD151, ATP5PB, FHL3, HDHD5, TMEM138, CHST2, H2AZ1, DCTN1, HELLS, MCTS1, DEGS1, RANBP3, ABCF1, FAIM, PSME3IP1, DAP, MIF, CSTF3, FOXP1, AURKA, PSMD7, PLPBP, ARG1, DMAC1, DCP1A, SUCLG2, UBQLN2, EIF3M, RPS5, DHX15, SSBP1, TFPT, NPM1, NOP16, SNU13, PABPC1, MMP24OS, ITGB1BP1, SIX1, POLR2F, AMD1, SNX9, RNF7, RRAS2, COQ9, BAZ1B, HSD17B4, GRPEL1, BIN1, TRAF7, SEPHS1, RALA, NMT2, SLX9, EEF1D, HBE1, HSD17B10, EXOSC1, AP3S1, MYDGF, YY1, PXMP2, IFT43, RAB7A, NOL7, C19orf25, INAFM1, VPS26B, VKORC1, GLRX5, SRSF8, PTK2, LSM12, BAALC, NDUFAF2, DCTPP1, DCAF13, PEMT, ATP5MC2, UBE2S, DYM, PRXL2A, ARHGAP18, RPL14, DNAAF2, RABEP2, FLI1, MAP7D1, UBALD1, LBHD1, THNSL2, FTH1, ADA, DCAF12, TDG, DLL3, GET3, ERH, NMT1, SRRM2, U2AF2, PPP1R37, NDUFC1, ZNF738, PSMB1, TRIR, GMDS, DPYSL4, NABP2, TCEAL4, CCT6A, POLR2K, ATP5IF1, EMC2, RAB10, DYNC1H1, GATC, GNPDA1, UBE2E2, MRPL52, MRPL50, CLNS1A, SPG21, AP1S1, TPM2, RBM17, RTL8C, HYI, ANAPC15, BAG1, LSM2, BEX4, VAPA, MTX2, NLRP1, PDCD5, SIRT6, COXFA4, TUBB, ZFAND6, TIPRL, WDR1, PTPMT1, DHRS1, TMEM258, RAD1, UROS, EI24, ARHGEF3, LIX1L, NDUFA5, MRPL55, MRPL37, YIF1A, ATP6V0D1, LUC7L2, ZNF426, GPATCH2, MIS12, ST6GALNAC6, FAM50A, SUPT5H, TCEAL8, UBL5, CYBA, SLC25A3, NIPSNAP3A, CNN3, MIMS2, E2F6, VAMP5, C18orf32, TIMM9, TUBGCP4, MMADHC, RPL23A, RBIS, NDUFAF3, SNRPD3, SNAPIN, ROCK1, PRMT2, SH3BGRL, NREP, UQCRC1, RBM3, UQCRC2, OSBPL9, SPDL1, EIF3J, DNAJC1, ATOX1, EIF6, DLST, RAB32, ZYX, QDPR, NDUFB9, MECP2, IQCB1, TMEM208, AKIRIN1, VPS72, SEM1, RTF1, COX14, TIMM29, FNTA, IPO11, NUP54, SAC3D1, PFDN1, MTRF1L, ZNF821, ARID3A, STX5, RPLP0, SON, GGPS1, EFNA3, INTS10, TPGS1, PRKRA, ZNHIT1, MIEF1, ARPC1B, HIKESHI, SRPRB, TUBA1A, ANKRD40, DNAJC10, OPTN, FXYD6, TDP2, APRT, BAD, AIDA, POMP, VBP1, EIF3G, NTHL1, RHOBTB3, ACTR3, SPIN1, ARL5A, TIMM23, GNL1, SNRPC, TMEM126A, COIL, NDUFB3, PRDM2, PSMD8, GTF3C3, CDC42EP2, ANTKMT, ANAPC11, WIPI1, ADRM1, RPL22L1, EID1, SMIM12, TOR2A, SLC25A37, PUS7L, INKA1, BPTF, BZW1, RPL35, TCAIM, PBX2, TIMM17B, PPP1CA, VAT1, CHMP4A, ARF6, PSMB2, SELENOH, RARS2, ZNF428, ATF4, YME1L1, NRDE2, EEF1B2, TOP1, SPG7, HNRNPA0, PAXX, MGST1, MED10, TMEM147, NOPCHAP1, ARPC5L, RBX1, ZC3H3, EIF2B2, HNRNPAB, TMEM14B, FASTK, RMND5A, UBXN2A, OXA1L, TP53I11, YES1, S100A10, SMIM26, LXN, THOC5, ZNF511, NDUFB2, SF3B4, SSR2, MRPS33, PSMC6, MLH1, GSTM3, STOM, RASGRP3, LAMTOR1, SSBP4, TRAPPC4, SH3BP5, TTC1, HLA-DPB1, POLR2J, TBC1D7, SEC61G, EIF3H, RPL18, SERP1, LSM6, UBE2L3, CENPH, MRPS9, TMEM218, CCDC8, EMC8, BBC3, NOL4L, RBMX2, PFDN4, RRAGC, RNF5, DDRGK1, GOLGA5, FBL, PHGDH, LRRC28, HINT2, TSEN15, SDHAF3, BNIP3, WDR70, ZDHHC6, CIAPIN1, KCNE5, UFD1, BIRC5, RABAC1, RPS12, RCE1, YWHAQ, SNX3, RPAIN, PEG10, RPL7L1, SAFB, ACTL6A, MRPL2, COMMD1, ZNF362, CHMP3, EIF4EBP1, OSTC, IMP4, ISOC2, CCND3, FAM43A, SELENOM, GNB2, IGFBP2, FECH, COA1, DUSP11, PSMD14, MT-CO3, SYPL1, GMNN, CPSF6, SAAL1, ARHGDIA, MED24, MRPS12, MYL6B, DTYMK, PPM1F, H2AC25, MOB4, COPB1, PCBP4, ATP6V1F, NDUFA12, PSMB6, MZT1, LSM14A, SRI, MMAB, BLOC1S2, COA4, PSMD9, FAU, CD2BP2, HPF1, PTOV1, BTBD3, CHD1, LRR1, CTNNBIP1, PRDX5, BCKDK, INO80C, KIAA1143, ARL16, ERAL1, IGBP1, SUMO2, RBBP4, THOC7, PEX2, PSMG4, SMARCD3, UFC1, FUNDC1, ECHS1, SART1, SPRY1, TEAD2, CRELD2, SLC25A26, BOLA3, TRIP6, ALKBH3, TOMM7, ARF5, MRPS15, GNAI2, PPP1R18, MYL12A, NAPA, SLC25A6, PTGR1, CCDC90B, GTF2F1, ARMCX2, FMC1, ATP6V0E1, CORO1B, TMEM134, SS18L2, TSR3, UPF2, ZNG1E, GRB2, AP1S2, EIF4EBP2, MIDN, ETFA, TCEAL1, MYL9, FAM174C, TIMM50, MED4, SNRPD2, LYRM4, HDGFL3, IFTAP, STOML2, ZCCHC3, DNAL4, WDR45B, DCTN3, PHF23, AEN, LARP7, SERPINI1, GPKOW, SERBP1, SMAD9, NT5C3B, OSTF1, ITPRID2, CEP15, DCTN6, CNOT8, GFM1, BLOC1S5, GNG5, RBM42, BEX3, SAP30BP, NDUFS1, LYRM1, COX6C, HSF1, VMA21, ARMC1, ITGB1, CYCS, PSMA1, ZNF260, GRAMD1A, AKAP13, UNC119, MAL, GOLGA7, SELENOT, SNAPC2, H2AZ2, CYB5A, FARP1, NDUFAB1, HNRNPUL1, SNX4, PFN2, USP8, LRPPRC, SAP18, DNAJC8, APLN, ZFAND5, GTF2H5, NDUFV1, ARPC2, CMTM7, GYPA, PPP1CC, PSME2, MRPS35, ZDHHC3, HNRNPA3, DCUN1D5, CAVIN3, NAA10, RAP2C, CYB5B, CCND1, SGTA, GSN, NDUFB8, PRDX6, ZFP36L1, ATP6V1G1, PTBP1, PSPC1, HTATSF1, PITPNB, LAMA4, CAPZB, PSMG2, MTERF2, SYNGR1, MGST3, EDF1, TM2D1, ATP5MG, LTAP1, MRPS18A, PLVAP, CBY1, MRPL15, GATD1, NRAS, ESD, BCL6B, USP14, UBXN1, ACTB, PSMA7, PMF1, TCF4, TBCA, RHOC, SEPTIN9, ADH5, KRT1, RPL8, RPL29, CHTOP, KGD4, EIF3K, MRPL13, GDI1, SF3A2, MED8, EIF2B5, NCOA4, MTIF3, TAF15, CTTN, HNRNPM, TUSC2, SAMM50, MACROH2A2, MPST, RAB11B, ABCF2, CENPX, CCDC25, ATP5MC3, DNPH1, IMP3, AP3M1, PPP1R8, BCAT1, PBRM1, SURF1, UBE2J1, ABRACL, SHKBP1, RPS6, RTL8A, GNAS, FYTTD1, MRM2, RPL6, NFIA, GNB1, COPS6, STMN1, CLTA, EMP3, CNDP2, ZNF593, EEF1G, BRMS1, ANKRD46, THAP7, SNRNP70, PAIP1, SNRPB, POLD2, HOXD9, MTAP, CHMP6, BRD9, TMCO1, ENY2, CSNK2B, KARS1, DLGAP4, EML4, SNX12, COX20, SNX6, MSRA, MED6, ZNF706, NUDT5, EIF3I, CUTA, SMS, RCC1L, PDZD11, GRHPR, LDHA, CITED2, FAM219B, KAT6B, REXO4, PEF1, SIVA1, RAN, CLIC2, PRPF40A, TMEM11, AIRIM, MVB12A, APOO, SLC40A1, ARL2BP, BZW2, SLC25A24, NDUFB11, GTF2F2, TP53I13, TSEN34, RPS8, CNPY3, NDUFC2, ACOT7, PHB2, LSM8, KDM5B, PDCL3, SPATC1L, PTRHD1, ATRAID, ANAPC13, STAU1, DBF4, SMIM19, CYTH2, CDC123, ACTR2, EBF1, INIP, MAPKAPK5, CANX, XRCC6, COMMD8, KXD1, XIAP, DTD1, DCAF8, COP1, ECH1, ISCU, SMIM30, RAD23B, CYBC1, SUMF2, HOXB7, ALKBH5, PPIL3, TAX1BP3, HOXB6, TIMM10, BUB3, PIN4, PPIE, TMEM203, EIF2A, NAA38, SF1, KDELR2, DBI, HOXC9, RNF181, FEZ2, TMEM183A, RAB1A, RPLP1, ATP6V1B2, CNRIP1, EIF3F, LASP1, RPL11, GNG2, ACOT13, CCDC22, RABEP1, IDH3G, VPS36, CTNNA1, ARPC4, MRPL48, FLOT1, CES2, CCDC50, KRT8, TP53I3, ICE1, HNRNPK, DYNLT3, RPLP2, NSFL1C, TMEM263, RSU1, HMG20B, BRI3, BSG, GFER, ALDH7A1, HSCB, YKT6, TSSC4, USP5, UBE2V2, DPF2, HINT1, DERA, TOX4, RAP1B, NDUFB7, RNF168, CC2D2A, COPG1, PCBP2, PHF5A, PSMC5, EBNA1BP2, DCXR, ST3GAL4, NT5DC2, LRRC47, COMMD7, CWC25, ZNF703, IFNGR2, CHMP2A, SDF2L1, POLR2H, NDUFA8, BTF3, PEX39, STAU2, SHMT2, ECHDC1, RNF2, CUTC, HTRA2, SAT2, SCOC, DNAJC19, PTRH2, LAMTOR5, EMC4, ETFB, GLRX3, CTTNBP2NL, MRPL23, CDK16, ZNF146, C12orf57, RNPS1, LSM10, GNAI3, RAMAC, EGFL7, PLD3, CALM2, NDC80, TCEAL9, VCP, USP11, MBIP, NDUFA2, CALM1, TSC22D1, PQBP1, IFIT1B, NIPSNAP2, PAFAH1B3, MSRB1, RBM10, CHMP7, NTMT1, NAGK, TXNDC9, NDUFS5, TNNI1, CIAO2B, ERCC1, TRUB2, RPS9, JTB, WTAP, FUBP1, DPH5, MRPL14, MRPS23, TIMP1, DDX54, RHD, AP2S1, MTFR1, MPHOSPH6, PPP6C, CAMTA1, EIF4A3, CHLSN, ATP5MJ, VPS37B, PGGT1B, NDUFS3, TXN, GAPDH, VRK3, RBM4, BPGM, RPS3, TIMM8B, FBXL12, UFM1, PKIG, VPS4A, TOMM22, EIF4G2, GLO1, PTMA, HAUS2, RHEB, PWP1, SNAP23, JPT1, ACOT9, BET1, RHNO1, CCDC12, SNF8, TPI1, ATN1, CMSS1, VPS25, RTN4, TMOD3, MZT2A, HENMT1, CBX5, CTDSP1, BRIX1, HOXB9, NUBP1, EIF2D, UXT, MYO10, ZNF22, GTF3C6, SIGIRR, RFXAP, ELP6, BRWD1, PNMA1, GSTP1, PRMT1, EPN2, FAM216A, MRPL54, PALLD, COPE, RBPMS, ATP5PO, BAX, ASAP1, SF3B6, MALSU1, RAB40B, TBCC, RPS4X, MED28, RPL26L1, MRPL21, LY6E, PIM1, UQCRH, HOPX, ZSWIM7, SUMO1, CAMLG, ORMDL1, FTL, ZFHX3, SEC22C, OTULINL, UTRN, RTCA, HNRNPH3, PAFAH1B1, MRPL28, ETS2, TSPO2, LAGE3, ZFP64, EIF3A, SERPINB6, CHMP2B, OXLD1, CDC42, SELENOW, FAAP20, DDX39A, MPP1, CDC37, TMEM256, FBXL5, ATG5, SMIM1, DEK, C15orf61, EFCAB7, WBP11, ALAS2, C1orf50, RPUSD3, C15orf40, SEC23A, NPDC1, CYFIP1, COX7C, NHP2, GLOD4, PARK7, TOMM20, POLR1H, CLEC11A, NDUFB4, TMEM69, RAB34, C18orf21, NSMCE2, BAK1, RIC8A, RAB18, GTPBP4, RAB6A, PDHB, CMPK1, PNKP, MGST2, DENND10, ASCC3, CD63, TRIM28, SUMO3, RAB13, DSTN, SPART, AGBL5, AAK1, OARD1, ACTN1, C11orf58, JAK1, SYAP1, FDPS, TPM4, VDAC1, RPP30, CAVIN2, DYNLT1, NIPSNAP1, NDUFS8, WDR73, S100A16, MIIP, BBLN, FAM110A, CRIPT, GLMP, TENT5C, CSNK1G3, NDUFAF4, ECI2, REPIN1, RSL24D1, EHD4, RPL9, NMRAL1, TOMM5, RUSC1, ZC3H13, GOLPH3, PHLDA1, RGCC, RAB35, DPH3, ZNF280D, SOCS3, TTC3, ANP32B, ANP32A, RAB2A, RPL19, RPL27, MRFAP1L1, TIMM10B, RPS15A, MICOS10, BLOC1S4, TMEM106C, GLUD1, DENR, SPAG16, CIAO1, SEC61B, HCFC1R1, TOE1, PCIF1, DUT, GLUL, TXN2, AAMDC, GFOD2, MRFAP1, AK2, MYH9, MRPS18C, POLR2B, RPL35A, METTL5, TAGLN2, ODR4, SZRD1, NEDD8, RPS23, NFU1, FSCN1, PEBP1, PTPRA, MRPS11, DDX21, GATA1, MAGOHB, TPRKB, CSRP1, CFDP1, RPS3A, TAF12, EIF4E, TP53RK, C19orf53, FAM3C, RPS7, NCBP2, CSDE1, CCDC167, CYC1, ABHD12, RNF115, PPP1R7, TPX2, ABT1, MAGOH, NUP58, PSMD3, UBE2I, POP7, PHPT1, IRF2BPL, XTBD1, CAPRIN1, SEC22B, NPRL3, PRR13, ARMCX3, TCF3, ARPC1A, GNPNAT1, CIAO2A, CLPP, HSBP1, CASP6, RBMS3, TIGAR, PRAF2, REST, ARPC5, NENF, RPL18A, C1orf54, CZIB, MKKS, PSMB7, YBEY, CAP1, COPS8, RPS14, DCTN2, DEF8, MTFR1L, CCNC, RPS2, MUS81, SCNM1, HNRNPH2, ATP6V1E1, CCDC174, SPCS1, UBA2, RPL27A, ARRDC3, PYURF, PLEKHO1, SNRPB2, SEC62, COA3, COX7A2, AAAS, HBM, TMCC2, SLBP, FBXO7, SRGAP2B, CUEDC2, PHKG2, WDR83OS, AGGF1, PIM3, DBN1, KLHDC2, PTGES2, PDCL, UCP2, RAD21, LITAF, MEX3A, EPB41, MRPS18B, OAZ1, SSNA1, SPTSSA, CRK, NDUFV2, LMCD1, UBE2D3, PRDX4, GUK1, DEMA1, RAB4A, MRPL47, HDAC2, ZNF503, RBMXL1, SCAMP3, UBA52, RITA1, FAHD2B, HOXA9, PRMT6, AAMP, MCRS1, MRPL34, AURKB, TPM3, PFDN2, SNX5, SRRM1, TATDN1, NPC2, PAICS, HLX, VPS35, MRPS34, DNAJC9, DDX52, ASNS, CENPT, RAP1GDS1, ARIH2, MRPL20, GRINA, MRPL16, RNH1, DDT, TPT1, KYAT3, POLR2M, ARHGDIB, SNRPE, RPS19BP1, RAB14, MPG, TYMS, ALKBH2, PRPF6, TMEM230, TMEM9, DDX41, IL1B, JAM3, MTCH2, DOK4, RNF24, STX12, METTL23, RPL32, PHF6, GSKIP, TJP1, TADA3, MRPL9, ACAT2, RUNDC3A, SSRP1, DENND2B, TMEM109, S100A6, SNX17, SVIP, UFL1, MRPL30, TCEA1, RRP15, CARHSP1, CCT8, SHARPIN, NACA, HBQ1, CAPNS1, PSMD10, MBD1, PUDP, LYRM9, LEPROTL1, VMA22, COXFA4L2, PIH1D1, AKT1S1, TXNL1, SET, MANF, C1orf174, YAE1, TMEM126B, DAPL1, COX6B1, SMUG1, PDLIM7, HMGB1, CHMP1B, ANXA6, EVA1B, CCZ1, STARD7, TRIM44, IGF2BP2, STK25, CSRP2, TRAPPC2L, HSPBP1, MPC1, SNAPC5, COMMD4, ARHGAP29, DPM3, CKLF, SLC50A1, COMMD3, WDR13, KTN1, NFKBIZ, VEZT, XPOT, MRPL43, DHRS7B, GYG1, BLVRB, RHOB, CENPM, CSNK2A1, CCDC106, ELAVL1, PHF14, ANKRD39, FAXDC2, AFAP1L1, YWHAE, SNRPD1, NDUFA6, MYO1B, NUDT11, MTMR2, SRA1, NCKAP1, NEK6, GDI2, CAV2, ATG101, PSMA2, TAF11, AK1, PHOSPHO1, GOLM1, GPN3, TACO1, NUP62, TPGS2, RRP1B, STX10, UHRF1, TLN2, RPL13, CD276, MRPL45, CRY1, PSMG1, EFCAB11, TMEM141, UBN1, TSC22D3, LRRC59, TMEM222, TOB2, COX17, UQCRFS1, EIF3E, MEAF6, RPL5, TUBB4B, CALM3, MLF2, KLC1, XRCC1, PCYT1A, NT5C, ANAPC5, STRAP, GADD45GIP1, EAPP, PDCD2, UBE2A, PIP4P1, BCL2L12, SRP14, MRTO4, VPS29, NFIB, RBFOX2, GET1, ACTR1B, DDX1, TUBG1, C17orf58, UQCRQ, MDH2, ARL6IP4, CTDSP2, STAMBP, PAPSS1, SARNP, PTTG1, NUBP2, TGFB1I1, HBZ, HMGXB4, SLC2A4RG, VTI1B, BCAS2, RAB5C, SKIC8, UBL3, POLR2E, VGLL4, RSL1D1, CBX3, HAUS1, ATP5PD, PGP, H1-0, MEA1, TSC22D4, SF3B5, RHCE, TSN, FDX1, FAM184B, ASF1A, LDHB, BTF3L4, RNF145, PSMD13, RHOA, MAX, FRA10AC1, KRIT1, DDX18, TOLLIP, GSK3B, RBCK1, SOX17, TOMM34, NQO1, IDH2, FARSB, TIMM17A, LSM1, DKC1, SMAP1, PABPC4, AIMP1, NUTF2, IER3IP1, NUDC, RALB, MRPL27, IDI1, AK3, ORMDL3, MRPS26, ARPP19, RPL7A, TXNDC17, DR1, PAFAH1B2, MAP2K1, PTP4A2, CAPZA1, TRIM27, PSIP1, CHID1, LRRC41, HNRNPR, TMEM60, MYL4, POLR2G, SMIM20, TRAM1, HEBP2, LRMDA, CHMP5, LLPH, GMFB, SUPT4H1, MAPRE1, CCDC124, GTF2A2, KRTCAP2, COX5B, ARL3, CHCHD5, TSLIG1, RBMX, LENG1, UBE2N, NAMPT, RNPEP, UBE2E1, NFE2, DECR1, FKBP8, ING2, RPL10, PBX3, NINJ1, ODF2, TLE5, KIF2A, CSTB, SH2D3C, COPS5, RFXANK, FIS1, TARBP2, CDK4, MRPL10, TRAPPC3, MRPL17, RDH14, LRRC61, EMC9, PRKRIP1, CAPG, PGLS, CTNNB1, CLIC1, ARMC10, DGUOK, FKBP3, PTP4A1, CFL1, RAB8A, HEMGN, ZFAND3, OAF, TUBB6, SBDS, POP5, NELFE, DRG1, CAPN2, PARVB, TIMM22, BABAM1, ALKBH7, DUSP6, CNOT9, KAT6A, CHAF1A, RFESD, NDUFS7, ATP5PF, ANXA2, MICOS13, MLST8, LSM7, TMEM167A, TUBA1B

Column: 13073_2019_615_MOESM9_ESM.xlsx-podocyte_de-gene
Caption: and TCF21 as marker genes but also included genes such as TNNI1, TNNT2 and MYL**9**  Differential expression analysis between podocytes in CN0 vs CN7. Results for differential gene expression testing between hFK-specific podocyte cluster CN7 and mixed organoid and hFK podocyte cluster CN0. (XLSX 77 kb)
Genes (153): HSP90AA1, S100A4, PTPRQ, MT-CYB, GYPC, PGAM1, DCXR, COL4A4, ANXA1, SERPINH1, LY6E, MT-ND4, YBX1, HSPA1A, SELENOH, RPS29, GCSH, PNRC1, KRT10, PSMC1, MARCKSL1, MCRIP1, NBDY, RPS10, STMN1, RPL36A, RPL22, HBG2, SLC6A6, CITED2, SRSF8, ATP5F1D, ODC1, MT-CO2, H2BC12, COX5B, H2AC25, NDUFA13, HSPA1B, TNNI1, HOXD1, ID3, SAMD11, CLTB, HMGN2, MXRA8, PABPN1, RPL17, CD9, HSPE1, CHCHD10, SRSF9, COL9A1, ELOB, BANF1, MTCH1, ADM, COMT, SEPHS2, DACH1, CMTM3, RPS17, GADD45B, WASHC1, SEMA3B, S100A10, LTBP4, KLF6, DDN, JUN, SPARC, FOLR1, SBSPON, ATP5ME, ATP5MJ, NDUFB1, TULP4, NFASC, P3H2, GTF2I, S100A11, FOS, HES4, EEF1A1, DNAJB1, ID1, DNAJA1, NPW, COX16, ATP5MK, NDUFA3, TRIOBP, CST3, RPL41, HSPB1, MRPS21, PRELID1, CHCHD2, ARF6, IGFBP4, RPL39, CA11, U2AF1, H3-3A, VAMP8, MAFB, MT-ND2, C1QBP, STUB1, AQP7, POLR2L, PTMS, RCN2, NTNG1, PSMB3, DGCR6L, WT1, C11orf71, MT-ATP6, EPN1, HSPD1, SMIM30, CA2, MT-ND3, POLR2J3, RBM8A, MATR3, CXCL12, ZFP36L2, MT-CO1, HSPA8, SERINC5, CTNNBIP1, HSPA6, HSPH1, HSP90AB1, NME4, QPRT, TUBA1A, ZNF580, SDC2, FTL, TXNIP, BAG1, ATOX1, RAC1, RPS26, TNNT2, SNRPN, DUSP23, CACYBP, TUBA1B, CFAP45

Column: 13073_2019_615_MOESM9_ESM.xlsx-podocyte_de-ensembl_id
Genes (145): NPW, RPS29, WT1, HOXD1, WASHC1, DNAJA1, SBSPON, SEMA3B, ELOB, ID3, C11orf71, ATP5MJ, STUB1, RPL17, FOLR1, RPS26, EPN1, IGFBP4, ARF6, SRSF8, DGCR6L, NDUFA13, C1QBP, TNNI1, SERINC5, SNRPN, PTPRQ, TNNT2, CACYBP, MARCKSL1, ATOX1, HSPD1, GADD45B, KRT10, MRPS21, FOS, HMGN2, TUBA1A, SERPINH1, RBM8A, HSPB1, HSPH1, TULP4, PRELID1, TXNIP, LTBP4, CITED2, U2AF1, S100A10, COX16, ATP5F1D, S100A4, STMN1, CD9, JUN, NTNG1, HSPA8, RPL39, QPRT, COMT, HSPE1, SLC6A6, SMIM30, RPL22, DUSP23, HSPA6, AQP7, SDC2, SRSF9, SPARC, PNRC1, ODC1, VAMP8, RAC1, MATR3, FTL, KLF6, S100A11, RCN2, COX5B, MAFB, HSPA1B, CHCHD10, BAG1, SAMD11, CFAP45, CLTB, PABPN1, DNAJB1, DCXR, ANXA1, HSP90AB1, PSMB3, HSP90AA1, COL9A1, RPL41, HES4, PGAM1, YBX1, NDUFA3, NME4, CTNNBIP1, RPS17, H3-3A, HBG2, ATP5MK, GYPC, ZNF580, HSPA1A, PSMC1, GTF2I, GCSH, MTCH1, CHCHD2, SEPHS2, ATP5ME, RPS10, BANF1, CST3, NFASC, CA2, DDN, H2AC25, LY6E, MCRIP1, PTMS, SELENOH, ADM, P3H2, DACH1, EEF1A1, COL4A4, H2BC12, POLR2L, CMTM3, NDUFB1, TUBA1B, RPL36A, CA11, NBDY, MXRA8, TRIOBP, CXCL12, ZFP36L2, ID1

Column: 13073_2019_615_MOESM9_ESM.xlsx-podocyte_de_filtered-gene
Genes (68): HMGCS1, CTNNBIP1, NTNG1, SDC2, MT1X, LTBP4, COX5B, CITED2, TRIOBP, PTPRQ, WASHC1, ATP5MJ, HOXD1, ZFP36L2, DACH1, MSMO1, P3H2, SRSF8, COL4A4, S100A4, AQP7, ID1, S100A10, DGCR6L, PABPN1, DDN, TUBA1A, IGFBP4, ARF6, LY6E, ATOX1, SLC6A6, QPRT, WT1, SERINC5, TNNI1, FOLR1, STMN1, MT-ND4, MT-ND2, GYPC, H2AC25, DCXR, CFAP45, MT-CYB, BAG1, RSBN1L, NDUFB1, CA11, COL9A1, SMIM30, SEMA3B, TUBA1B, TULP4, CA2, ANXA1, TNNT2, FTL, C11orf71, CD9, NFASC, SBSPON, SAMD11, SEPHS2, VAMP8, MT-ATP6, SELENOH, CST3

Column: 13073_2019_615_MOESM9_ESM.xlsx-podocyte_de_filtered-ensembl_id
Genes (64): NTNG1, CA2, SELENOH, CFAP45, LY6E, NDUFB1, SERINC5, SEPHS2, RSBN1L, H2AC25, CA11, SLC6A6, COL9A1, VAMP8, PABPN1, LTBP4, TRIOBP, DACH1, ATP5MJ, S100A10, STMN1, TUBA1A, IGFBP4, NFASC, HMGCS1, CITED2, WASHC1, TNNT2, TULP4, TNNI1, SDC2, ZFP36L2, TUBA1B, CD9, P3H2, FOLR1, SBSPON, FTL, COX5B, AQP7, C11orf71, QPRT, ANXA1, DGCR6L, SEMA3B, DDN, S100A4, SMIM30, CTNNBIP1, GYPC, HOXD1, BAG1, MT1X, COL4A4, MSMO1, SAMD11, CST3, ID1, ARF6, WT1, ATOX1, PTPRQ, SRSF8, DCXR
